Paper: PMC5347794
Source: Rummagene, which extracts columns of genes from supplementary tables. Genes are given as human symbols even where the study used another organism, and not in the table's order.

Column: oncotarget-07-83641.nxml--Gene_Symbol
Caption: ranking of hub proteins under all parameters were accordingly created and shown in Table **3**  Rankings of possible hub proteins identified by BisoGenetUBCSUMO2HSP90AA1CUL3HSP90AB1
Genes (11): ANXA2, CCT2, FGFR3, HNRNPL, HSPA5, HSPA9, LMNA, PARK7, PHB1, PKM, TIMM50

Column: oncotarget-07-83641.nxml--Generalized_Random_Walk_Receiver_Closeness; oncotarget-07-83641.nxml--Generalized_Random_Walk_Transmitter_Closeness
Caption: ranking of hub proteins under all parameters were accordingly created and shown in Table **3**  Rankings of possible hub proteins identified by BisoGenetUBCSUMO2HSP90AA1CUL3HSP90AB1
Genes (5): CUL3, ESR1, SPTAN1, SUMO2, UBC

Column: oncotarget-07-83641.nxml--Generalized_Shortest_Path_Closeness
Caption: ranking of hub proteins under all parameters were accordingly created and shown in Table **3**  Rankings of possible hub proteins identified by BisoGenetUBCSUMO2HSP90AA1CUL3HSP90AB1
Genes (5): CUL3, FN1, SUMO1, UBC, YWHAZ

Column: oncotarget-07-83641.nxml--Generalized_Random_Walk_Betweenness
Caption: ranking of hub proteins under all parameters were accordingly created and shown in Table **3**  Rankings of possible hub proteins identified by BisoGenetUBCSUMO2HSP90AA1CUL3HSP90AB1
Genes (5): APP, CUL3, GRB2, HSP90AB1, UBC

Column: oncotarget-07-83641.nxml--Generalized_Degree_Centrality
Caption: ranking of hub proteins under all parameters were accordingly created and shown in Table **3**  Rankings of possible hub proteins identified by BisoGenetUBCSUMO2HSP90AA1CUL3HSP90AB1
Genes (5): CUL3, ESR1, HSP90AA1, HSPA8, UBC

Column: oncotarget-07-83641.nxml--Generalized_Shortest_Path_Betweenness
Caption: ranking of hub proteins under all parameters were accordingly created and shown in Table **3**  Rankings of possible hub proteins identified by BisoGenetUBCSUMO2HSP90AA1CUL3HSP90AB1
Genes (5): CUL3, HSP90AA1, HSP90AB1, SUMO2, UBC
